Paper: PMC13731268
Gene lists read by software from the paper's tables and supplementary files (Rummagene). Names were converted to human gene symbols, whatever the organism studied; row order is not kept.

Column: DataSheet1.pdf-10-Proteins
Genes (19): ANGPT2 AOC3 ATRAID ACVRL1 BCAM ADGRE5 B4GALT1 AHNAK BACC1 ADA2 B2M BPIFB1 ADGRG1 AGRN ALPP ADAM8 ADM AREG BSG

Column: DataSheet1.pdf-11-BTN2A1
Genes (19): CD22 CCL22 CCL20 CD274 CCL3 CCN3 CD300A CD163 CCL17 CD300C CCL21 CCL7 CD27 CD5 CCL18 CD300E C9 CD46 CAPG

Column: DataSheet1.pdf-12-CD72
Genes (19): COL18A1 CD93 CLEC5A CKAP4 CLC CDCP1 CD80 CLEC14A CLEC7A CHCHD10 CEACAM6 CLEC6A CD79B CD83 CHRDL1 CDH3 CD74 CLEC3B CEACAM5

Column: DataSheet1.pdf-13-COL6A3
Genes (19): DTX3 CXCL10 CXCL17 CSF1 DSC2 DDAH1 CSF2 CST3 CXCL13 DCTPP1 CTSL DPY30 CXCL11 CRIM1 CXCL9 CSTB COLEC12 CXCL16 CWC15

Column: DataSheet1.pdf-14-EFEMP1
Genes (18): GALNT5 EZR EPS8L2 FGA FCER2 FSTL3 EGLN1 GCHFR FOLR1 EGFR FGF23 EPHA2 FBLN2 EFNA4 FGL1 FCRL5 FLT3LG GBP1

Column: DataSheet1.pdf-15-GM2A
Genes (18): ICAM1 HIP1R IL12RB1 IGFBP4 IFI30 IL18 ICAM5 IGFBP7 IL18BP IL15RA IL10RB HGF IGFBP2 IGFBPL1 HYAL1 ICAM3 HSPG2 HAVCR2

Column: DataSheet1.pdf-16-IL1RN
Genes (19): LAMP3 LGALS1 LCP1 ITGB6 ITGA5 IL32 KLKB1 KRT19 LAG3 LILRA5 LMNB1 LILRB4 LAIR1 LAYN LILRB1 LGALS9 IL2RA IL6 IL22

Column: DataSheet1.pdf-17-LRG1
Genes (19): NECTIN2 LTA4H MMP7 LRRC25 MDK MAD1L1 MMP12 MSR1 MRC1 NBL1 LY96 NCR3LG1 MMP10 MZB1 MAMDC2 MARCO MSLN LTBP2 LTBR

Column: DataSheet1.pdf-18-NELL2
Genes (19): OGFR NOS3 PILRA PDCD1 NRP2 PLA2G10 PLAUR PGF PLA2G15 NPL PIGR OSCAR NPDC1 PLAT OCLN PIK3IP1 NRCAM PLAU NPC2

Column: DataSheet1.pdf-19-POLR2F
Genes (19): PRSS8 POSTN PTGDS RNASET2 SCARB2 REN ROBO2 RSPO1 RRM2 RNASE6 RNASE1 PSAP RBFOX3 RSPO3 PRTN3 ROBO1 QPCT RELT PTPRN2

Column: DataSheet1.pdf-20-SCGB3A1
Genes (19): SEZ6L2 SEPTIN8 SIGLEC10 SELPLG SEL1L SFTPD SERPINA4 SLAMF8 SHISA5 SFTPA2 SEMA7A SIRPB1 SERPINB8 SFTPA1 SLAMF1 SCGB3A2 SIGLEC1 SDC1 SLAMF7

Column: DataSheet1.pdf-21-SORCS2
Genes (19): TGFA TNFRSF10B TCOF1 TGFBR2 TIGIT ST6GAL1 TNFRSF10A TFPI2 TMSB10 TFF3 TNF TCN2 TIMP1 SPINT1 SPON2 TNC THBS2 SPON1 TIMD4

Column: DataSheet1.pdf-22-TNFRSF12A
Genes (19): TNFRSF1A TYMP TPP1 TNFRSF4 TNFRSF1B TNFRSF9 TNFRSF14 TTR TNFRSF13B TXNDC15 TNFRSF6B TNFRSF17 ULBP2 TNFRSF8 TNFSF13B TNFRSF19 TREM2 TNFSF8 TPK1

Column: DataSheet1.pdf-23-Unnamed_0
Genes (6): ZBTB17 WARS1 WFDC2 VCAM1 VSIG4 YAP1

Column: DataSheet1.pdf-37-Unnamed_0
Genes (40): PILRA MDK CD80 IGFBP2 ST6GAL1 HIP1R ALPP CLEC6A TIGIT CSF1 SDC1 IGFBP4 CXCL13 IL2RA CD27 CD300E OGFR TNFRSF6B LMNB2 PDCD1 TNFSF13B MMP12 ULBP2 IL18 NOS3 RRM2 TNFRSF4 CKAP4 LTA4H TYMP LGALS9 ADA2 POLR2F WFDC2 CCL18 CCL7 BACC1 LAMP3 CD83 VSIG4

Column: DataSheet1.pdf-38-MZB1
Genes (38): DDAH1 CD5 KRT19 CCN3 EFEMP1 TGFA DSC2 SIGLEC10 CWC15 NPC2 ADM LRG1 PSAP TNFRSF14 CD79B NECTIN4 LTBP2 SHISA5 COL18A1 CD300C TNC LAYN ROBO1 CLEC5A SORCS2 SEZ6L2 CDCP1 PLAU ANGPT2 SCARB2 TCOF1 TCN2 ADAM8 EDA2R RSPO3 PLA2G10 MAMDC2 PLAUR

Column: DataSheet1.pdf-39-CHCHD10
Genes (39): MSLN PIGR AREG CAPG SCGB3A2 ACVRL1 SPINT1 RNASET2 MMP7 CD22 CLEC3B PLA2G15 TNFRSF10B CCL17 CLEC14A ICAM3 EPS8L2 SCGB3A1 NRCAM LILRA5 CSF2 CLC GDF15 GALNT5 FCER2 PTPRN2 SCGB1A1 BPIFB1 ATRAID FLT3LG SELPLG NPL FGA CD300A TNFRSF19 COL24A1 SERPINA4 PLAT KLKB1

Column: DataSheet1.pdf-40-CEACAM6
Genes (9): LY96 POSTN CCL22 EGFR FCRL5 CXCL17 ROBO2 SFTPD PRSS8
